Source: Rummagene, which extracts columns of genes from supplementary tables. Genes are given as human symbols even where the study used another organism, and not in the table's order.

Genes (805): A2M, AAK1, AARS1, ABCB1, ABI3, ABI3BP, ABL1, ACKR1, ADCK5, ADCY1, ADCY2, ADCY3, ADCY4, ADCY5, ADCY6, ADCY7, ADCY8, ADCY9, ADH1B, ADH5, ADIPOQ, ADIPOR1, ADIPOR2, AGPAT2, AGT, AGTR1, AHR, AIFM1, AKT1, AKT1S1, AKT2, AKT3, ALDH2, ALDH9A1, ALOX15B, APEX1, APOC3, APOE, APP, APPL1, APTX, AR, AREG, ARF1, ARG2, ARHGAP1, ARID1A, ARID1B, ARID4B, ARID5A, ARPC1B, ARRB1, ASF1A, ASXL2, ATF2, ATF4, ATF6, ATF6B, ATG10, ATG101, ATG13, ATG5, ATM, ATP5PO, ATR, ATRAID, ATRX, ATXN10, AXL, BAK1, BAP1, BAX, BCL10, BCL2, BCL2A1, BCL2L1, BCL2L2, BCLAF1, BDNF, BHLHE40, BIN1, BIRC2, BIRC3, BLK, BLM, BMAL1, BMI1, BMP2, BMP4, BMP6, BMPR2, BNIP3L, BRAF, BRCA1, BRCA2, BRD7, BSCL2, BTG1, BTG2, BTK, BUB1B, BUB3, C1QA, CACNA1A, CALR, CAMK4, CAMKK2, CAPNS1, CARD10, CARF, CASP2, CAT, CAV1, CAVIN1, CBX7, CCL1, CCL13, CCL19, CCL2, CCL20, CCL21, CCL26, CCL3, CCL4, CCL7, CCN2, CCN6, CCNA2, CCND1, CD14, CD34, CD40LG, CD55, CD82, CD9, CDC42, CDC6, CDK1, CDK18, CDK5, CDK5R1, CDK7, CDKN1A, CDKN1B, CDKN1C, CDKN2A, CDKN2AIP, CDKN2B, CEACAM1, CEBPA, CEBPB, CETP, CFLAR, CHCHD2, CHD5, CHEK1, CHEK2, CHUK, CISD2, CKB, CLCA2, CLOCK, CLU, CNR1, COQ7, CPEB1, CREB1, CREB3, CREB3L1, CREB3L2, CREB3L3, CREB3L4, CREB5, CREBBP, CREG1, CSF2RB, CSNK1E, CTF1, CTNNB1, CXCL1, CXCL12, CXCL2, CXCL5, CXCL6, CXCL8, CXCR2, CYBB, CYCS, DAO, DBN1, DCTN1, DDB2, DDIT3, DGAT1, DHCR24, DHRS2, DLAT, DLC1, DLL3, DMTF1, DPP4, DUSP1, DYRK1A, E2F1, E2F7, EDARADD, EEF1A1, EEF1E1, EEF2, EFEMP1, EGF, EGFR, EGLN1, EGR1, EGR2, EHF, EHMT1, EHMT2, EID3, EIF2AK2, EIF4E, EIF4E1B, EIF4E2, EIF4EBP1, EIF5A2, ELN, EMD, ENG, ENO1, ENO2, ENTPD7, EP300, EPOR, EPS8, ERBB2, ERCC1, ERCC2, ERCC3, ERCC4, ERCC5, ERCC6, ERCC8, ERRFI1, ERVW-1, ESR1, ESRRB, ETS1, ETS2, ETV6, EWSR1, FADS1, FANCD2, FAS, FASN, FASTK, FBP1, FBXO22, FBXO31, FBXO4, FEN1, FGF21, FGF23, FGF7, FGFR1, FGFR3, FLT1, FOS, FOXA1, FOXL2, FOXM1, FOXO1, FOXO3, FOXO4, FOXP3, GADD45G, GAPDH, GATA4, GCK, GCLC, GCLM, GDF11, GDF15, GEMIN2, GH1, GHR, GHRH, GHRHR, GJA1, GKN1, GNG11, GNMT, GPX1, GPX4, GRB2, GRIA2, GRIK2, GRK4, GRK6, GRN, GSK3A, GSK3B, GSR, GSS, GSTA4, GSTP1, GTF2H2, H2AX, HBP1, HDAC1, HDAC2, HDAC3, HELLS, HEPACAM, HESX1, HGF, HIC1, HIF1A, HIPK2, HIRA, HK3, HMGA1, HMGA2, HMGB1, HMGB2, HNRNPC, HOPX, HOXB7, HOXC4, HRAS, HSF1, HSP90AA1, HSPA1A, HSPA1B, HSPA8, HSPA9, HSPD1, HTRA1, HTRA2, HTT, IFI16, IFNB1, IFNG, IGF1, IGF1R, IGF2, IGFBP1, IGFBP2, IGFBP3, IGFBP5, IGFBP7, IKBKB, IKBKG, IL15, IL1A, IL1B, IL1R1, IL2, IL2RB, IL2RG, IL6, IL6ST, IL7, IL7R, ING1, ING2, ING5, INS, INSR, IRF1, IRF3, IRF5, IRF7, IRS1, IRS2, IRS4, ITGA2, ITGB3, ITGB4, ITPK1, ITPKB, ITPR1, ITPR2, ITPR3, ITSN2, JAK2, JUN, JUNB, JUND, KAT5, KCNA1, KCNA3, KCNAB3, KDM6B, KEAP1, KL, KLF4, KNDC1, KRAS, LATS2, LAYN, LEP, LEPR, LIMK1, LMNA, LMNB1, LPAR1, LRP2, LY6D, MAD1L1, MAP2K1, MAP2K2, MAP2K6, MAP2K7, MAP3K14, MAP3K5, MAP3K6, MAP3K7, MAPK1, MAPK12, MAPK14, MAPK3, MAPK8, MAPK9, MAPKAPK5, MAPT, MARCKS, MAST1, MATK, MAVS, MAX, MCRS1, MCU, MDM2, MDP1, MED1, MEN1, MEOX1, METTL14, MIF, MINK1, MLH1, MME, MMP1, MMP10, MMP12, MMP13, MMP14, MMP2, MMP3, MMP7, MNX1, MOB3A, MORC3, MOS, MSRA, MST1, MT-CO1, MT1E, MT1G, MTOR, MVK, MVP, MXD1, MXD4, MXI1, MYC, MYD88, MYLK, NADK, NBN, NCAPH2, NCOR1, NCOR2, NDRG1, NDST2, NEK4, NF2, NFE2L1, NFE2L2, NFKB1, NFKB2, NFKBIA, NGF, NGFR, NINJ1, NLRP3, NLRX1, NOG, NOLC1, NOTCH1, NOTCH3, NOX1, NOX4, NQO1, NR3C1, NRAS, NRG1, NRSN2, NUAK1, NUDT1, OGT, ORAI1, OTX2, PAK2, PAK4, PAPPA, PARP1, PBRM1, PCGF2, PCK1, PCMT1, PCNA, PDCD10, PDGFB, PDGFRA, PDGFRB, PDIK1L, PDPK1, PDZD2, PEA15, PEBP1, PECAM1, PEX19, PEX5, PGR, PHB1, PI4KB, PIAS4, PIDD1, PIGF, PIK3CA, PIK3CB, PIK3CD, PIK3R1, PIK3R2, PIK3R3, PIK3R5, PIM1, PIN1, PINX1, PITX1, PLA2G2A, PLA2R1, PLAU, PLAUR, PLCG1, PLCG2, PMCH, PML, PMVK, PNPT1, POLA1, POLB, POLD1, POLG, PON1, POU1F1, POU3F1, POU5F1, PPARA, PPARG, PPARGC1A, PPM1D, PPP1CA, PPP2R1A, PPP2R5A, PRDX1, PRKAA1, PRKAA2, PRKAB1, PRKAB2, PRKACA, PRKACB, PRKACG, PRKAG1, PRKAG2, PRKAG3, PRKCA, PRKCB, PRKCD, PRKCH, PRKCQ, PRKD1, PRKDC, PRODH, PROP1, PROX1, PSAT1, PSEN1, PTEN, PTGES, PTGS2, PTK2, PTK2B, PTPN1, PTPN11, PTTG1, PURB, PYCR1, RACK1, RAD51, RAD52, RAE1, RAF1, RAP1GAP, RARB, RASSF1, RASSF5, RB1, RB1CC1, RBL1, RBL2, RBM38, RBP1, RBPJ, RECQL4, RELA, RELB, RET, RFC4, RGN, RHEB, RICTOR, RIGI, RIPK1, RNASEL, ROMO1, RORA, RPA1, RPL11, RPS14, RPS6KA5, RPS6KB1, RPS6KB2, RPTOR, RRP8, RTN4, RUNX1, S100B, SALL1, SDHC, SELENBP1, SERPINB2, SERPINE1, SESN1, SESN2, SESN3, SFN, SFRP1, SHC1, SIAH1, SIK1, SIN3A, SIN3B, SIRT1, SIRT2, SIRT3, SIRT6, SIRT7, SLC13A1, SLC13A3, SLC31A2, SLC5A2, SMAD1, SMAD3, SMAD5, SMARCB1, SMURF2, SNCG, SOCS1, SOCS2, SOD1, SOD2, SORBS2, SOX1, SOX2, SOX5, SP1, SPARC, SPI1, SPIN1, SPOP, SPRTN, SQSTM1, SREBF1, SRSF1, SST, SSTR3, SSX2, STAG2, STAT1, STAT3, STAT5A, STAT5B, STAT6, STK11, STK32C, STK4, STK40, STUB1, SUMO1, SUMO2, SUMO3, SUN1, SYK, TAB1, TAB2, TAF1, TAGLN, TBP, TBPL1, TCF3, TERF1, TERF2, TERT, TFAP2A, TFDP1, TGFB1, TGFB1I1, TGFBI, TICAM1, TIGAR, TIMP1, TIMP2, TIRAP, TLR10, TLR2, TLR3, TLR4, TMEM67, TMEM9B, TNF, TNFAIP3, TNFRSF10C, TNFRSF11A, TNFRSF11B, TNFRSF13C, TNFRSF1A, TNFRSF1B, TNFSF11, TNFSF13B, TNFSF14, TNFSF15, TOM1, TOP1, TOP2A, TOP2B, TOP3A, TOP3B, TOPORS, TP53, TP53BP1, TP53BP2, TP53INP1, TP63, TP73, TPP2, TRADD, TRAF1, TRAF2, TRAF3, TRAF6, TRAP1, TRIM25, TRIM28, TRPS1, TRPV1, TSC1, TSC2, TXN, TXNIP, TYK2, UBB, UBE2I, UBTD1, UCHL1, UCP1, UCP2, UCP3, ULK1, ULK3, USP28, VCAM1, VCAN, VCP, VEGFA, VEGFC, VENTX, WIF1, WNT16, WNT2, WNT5A, WRN, XAF1, XIAP, XPA, XPO1, XRCC5, XRCC6, YPEL3, YWHAZ, ZAP70, ZCCHC10, ZFP36, ZMPSTE24
Column: 12935_2025_3770_MOESM1_ESM.xlsx-Table_S1-Table_S1_List_of_senescence_related_genes

Genes (270): A2M, AAK1, ABI3, ADCY1, ADCY5, ADH1B, ADIPOQ, AHR, ALDH2, ALOX15B, APOE, AR, AREG, ARID5A, ARRB1, BAX, BCL2A1, BCL2L2, BIRC3, BLM, BMP2, BMP6, BRCA1, BRCA2, BSCL2, BTG2, BTK, BUB1B, C1QA, CACNA1A, CALR, CAMK4, CAMKK2, CASP2, CAV1, CBX7, CCL2, CCL20, CCL26, CCL3, CCL4, CCL7, CCN2, CCNA2, CD14, CD40LG, CD82, CD9, CDC6, CDK1, CDK18, CDK5R1, CDKN1A, CDKN2A, CDKN2B, CETP, CHD5, CHEK1, CHEK2, CLCA2, CLU, CPEB1, CREB3L2, CREB3L3, CREB3L4, CSF2RB, CXCL2, CXCL6, CXCR2, CYBB, DAO, DCTN1, DDB2, DLL3, DPP4, E2F1, E2F7, EFEMP1, EGF, EGFR, EGR1, EGR2, EIF4E1B, EIF4EBP1, ENO2, ENTPD7, ERBB2, ERCC5, ETS1, ETV6, FANCD2, FBP1, FBXO4, FEN1, FGF7, FGFR3, FLT1, FOS, FOXM1, FOXO4, GATA4, GDF15, GH1, GPX1, GRIA2, GRIK2, GRN, H2AX, HDAC1, HELLS, HESX1, HGF, HIPK2, HIRA, HK3, HMGA2, HMGB2, HOXB7, HSPA1A, HSPA1B, IFI16, IGF1, IGFBP1, IGFBP2, IGFBP3, IGFBP5, IGFBP7, IKBKG, IL1A, IL1B, IL2RB, IL2RG, IL7, IL7R, IRF1, IRF5, IRS4, ITGA2, ITGB4, ITPK1, ITPR1, JUN, KCNA1, KL, KNDC1, LMNA, LMNB1, LPAR1, LRP2, LY6D, MAPK9, MAPT, MARCKS, MAST1, MATK, MDP1, MIF, MME, MMP1, MMP10, MMP12, MMP13, MMP14, MMP2, MMP7, MNX1, MOB3A, MT1G, MXI1, MYC, MYD88, NDST2, NGFR, NINJ1, NOTCH1, NOTCH3, NOX1, NOX4, NRAS, NRG1, NUDT1, ORAI1, OTX2, PCK1, PCNA, PDPK1, PDZD2, PGR, PIK3R3, PIK3R5, PIM1, PITX1, PLA2G2A, PLAU, PLAUR, PMCH, POLA1, POLD1, PON1, POU3F1, PRKAG2, PRKCB, PRKD1, PRODH, PTK2B, PTTG1, PYCR1, RAD51, RAP1GAP, RBP1, RELB, RFC4, ROMO1, RPS6KA5, RUNX1, SALL1, SELENBP1, SERPINE1, SFRP1, SIK1, SLC31A2, SMAD1, SNCG, SOCS1, SOCS2, SOD2, SORBS2, SOX2, SPARC, SPI1, SST, SSTR3, STAT1, STAT3, STUB1, SYK, TCF3, TERT, TFAP2A, TGFB1, TGFB1I1, TGFBI, TIMP1, TLR2, TLR3, TNFAIP3, TNFRSF10C, TNFRSF11A, TNFRSF11B, TNFRSF1A, TNFRSF1B, TNFSF13B, TNFSF14, TNFSF15, TOP2A, TP53, TP53INP1, TP73, TRIM28, TRPV1, TXNIP, UCP2, VCAM1, VCAN, VEGFA, VENTX, WIF1, WNT5A, YPEL3, ZFP36
Column: 12935_2025_3770_MOESM1_ESM.xlsx-Table_S2-Table_S2_GBM-related_CSRGs

Genes (5): CDKN2A, GAPDH, STAT3, TGFBI, TP53
Column: 12935_2025_3770_MOESM1_ESM.xlsx-Table_S3-Table_S3_The_primers_used_for_RT-PCR

Paper: PMC11967127
